Paper: PMC4089990
Gene lists read by software from the paper's tables and supplementary files (Rummagene). Names were converted to human gene symbols, whatever the organism studied; row order is not kept.

Column: v1.xml-Table_1-Gene
Genes (19): LYST ARID5B FCGBP SH3PXD2B LAMC3 ALPK3 IPO4 POLR1A VCL OR8B8 XIRP1 APOB NUTM1 COL5A3 ABCC6 CUL7 OR5D13 EHD3 TTN
